Paper: PMC9260751
Source: Rummagene, which extracts columns of genes from supplementary tables. Genes are given as human symbols even where the study used another organism, and not in the table's order.

Column: ao2c01801_si_002.xlsx-Table_S2_DEmRNAs-Table_S2_DEmRNAs
Caption: ao2c01801_si_002.xlsx
Genes (390): SAXO5 EFCAB7 TMEM116 TAF4B PAIP2B GCM1 UNC45B CFTR ADAM28 ECRG4 TARS3 TCEA2 FOXQ1 OR6K6 IL7R RESF1 EFEMP1 KRT85 JCHAIN C8orf82 FDCSP HHATL TRPV1 LRRTM1 SLC6A15 NCKAP5L STK31 TULP2 CCL5 GUCA2A PFKM IL34 OR13H1 LGALS16 HYDIN ALDH1A2 CGB5 WNT9B CCDC112 SNAPC3 IRF4 SERPINB8 S100B HBG2 SCRG1 MSS51 EPPIN-WFDC6 KLK12 IGLL5 ATP1A2 EXD1 ZNF705D CDC25C GPR65 CD27 CAPN2 MALL SPATA31E1 LRRC30 PEG10 PNMA2 ENPP5 COL1A2 NPNT CD247 FAM167A MSI1 DCD ZNF683 CLEC4A LAMA4 BMP7 CCRL2 KLRG1 OR4D10 GFRAL CDT1 TEX29 SSX4 CA14 MUC5B SRSF1 AP1M2 ADGRL1 THBS2 GTF2IRD1 SGCB BBOF1 AMOT AMH TCP11 PSG9 LRP1B TINCR PLXDC2 INHBB NPY2R PHACTR1 CHEK1 CRYGA SCTR SH2D3A MOV10L1 GNMT IFNL1 CHAF1B FAM162B KCNJ9 OR5AK2 PRSS51 SCN2B LPCAT2 RERGL UBE2C LRRC3B CSN2 ZNF549 ZNF184 POU2F2 CACNA1S ZNF285 KRTAP23-1 SNX32 GPR12 TSHB FGF21 SYTL1 FGL2 CD84 CGB1 SEC14L6 PLEKHH1 TSPAN13 MYH3 KLLN KRTAP20-3 CACNA2D3 CDX4 DCLK3 IL17RB KRT3 ZNF705B C1GALT1C1L ZNF548 C9orf50 CCDC80 SF3B4 SHE CRY1 PCP4L1 TRPC3 BIRC7 CELA2B CACNB4 CREB5 CLEC4E GRIA2 GML SPATA9 NLGN1 POU4F3 LRRC43 C6orf15 FGF14 FOXL3 L3MBTL3 ENO2 SLC35G5 SSX4B CDH23 XKR9 DEFB115 LCE6A KCNJ5 CKS2 NALF1 TM6SF1 IKZF3 ATOH7 ZBTB32 FAM171B DNAJC5G DOCK8 ADORA1 KALRN PRODH TMEM71 SCUBE2 TMEM154 DAPP1 WNT11 EDA2R PKNOX2 ASB4 ARFGEF3 PNPLA5 PRELP ZNF71 GCNT7 DNAJC3 HLA-DOA NLRP3 COL26A1 SLC2A7 EPPIN MYPN IREB2 HOXD12 GSTO2 TSPEAR TRIL C16orf86 STX6 HEY1 KLF14 DNAJC12 FRAS1 CGB8 ADCK1 MUC17 KRTAP4-3 CD109 ACRBP SYN1 OR51B6 OR4D9 STMN2 CDC45 SULT1C2 NCF2 RGS1 PTPRT SLC10A2 RGCC ITGA2B TARM1 USF3 C1orf226 TFAP2E INS GPR142 TSPAN1 HSPA1B OR6S1 MMP14 HSD17B11 ABCB6 FAT2 OR2T33 NAA80 ARHGAP28 YPEL2 C11orf97 SPEGNB OGN ZNF805 SBSN BEND2 GGT6 IGFBP2 KIAA0513 C6orf141 TTC9 MAMDC4 FGF18 FLNC CAP2 ARNT2 SLC1A2 RBM46 OR51I1 BPIFB2 KCNN4 NALF2 DLGAP2 GARIN2 CGB3 MX1 KLHL33 MAGEC3 HMHB1 ASCL1 PPFIA3 IQCM LY75 ZBTB7B ITGBL1 SH2D2A SUCNR1 OXTR CYP1A1 PCDH20 KRTAP21-3 C16orf96 VSIG8 ACVR1C PKM MYOZ1 OR52A5 CCN3 CELA3A LARP6 DUSP2 IGFBP7 PACSIN3 VAX1 GALR2 ANXA3 CARMIL1 OR6C68 RELL2 GCAT ZCWPW2 GPR149 RAB11FIP4 PKD2L2 SPATA22 GRIK1 DGKB PTGER3 TFF2 PKDREJ NTN3 CCDC34 FCHSD1 TRIM54 GAREM1 SLC9B1 OR51C1 EPHB1 CPLX1 USP29 ACAP1 STAMBPL1 EEF1A2 SLC22A15 ICAM5 CERK COL17A1 REG4 KCNK5 PODN TMEFF2 ASCL3 NTRK2 CGB2 TREM2 OR13C2 VPS53 CFAP299 MRAS GHRHR FPR2 KRTAP26-1 ELAPOR2 BBS12 TBXT MB FOXO4 GSTM3 ICA1L INTS15 RP1L1 MPL HLA-DOB SOX12 LSAMP AQP8 SULT1C4 ITGA8 MAP1LC3C TAS2R41 OR51V1 TOP6BL CSGALNACT2 ADGRB1 PAPPA2 CRIP1 CPNE6 EPHA6 OR12D2 AMDHD1 DTL OR7G1 NDC80 SLC51A NR5A1 R3HDML SLC7A11 CCDC89

Column: ao2c01801_si_002.xlsx-Table_S5_DEmRNAs-miRNAs_pairs-Unnamed_1
Caption: ao2c01801_si_002.xlsx
Genes (227): SH2D2A POU2F2 CREB5 CACNA2D3 GSTO2 MAP1LC3C COL17A1 PFKM ZNF549 BBOF1 ZNF805 GML ANXA3 SOX12 CHAF1B CSGALNACT2 SCUBE2 CCDC34 MUC17 FGL2 CHEK1 INHBB ACRBP ASCL1 L3MBTL3 KCNK5 SCN2B DNAJC3 USF3 YPEL2 RGS1 SRSF1 TSPAN13 TSPAN1 HEY1 CCL5 FLNC SLC6A15 RP1L1 MPL PLEKHH1 IREB2 SLC1A2 KCNJ5 ICAM5 RERGL CRYGA TTC9 IKZF3 CCDC89 DNAJC12 PSG9 GPR12 IRF4 RAB11FIP4 COL1A2 ARNT2 C1orf226 STAMBPL1 CDC45 SHE EPHB1 CPLX1 INTS15 SLC51A SLC10A2 BMP7 CRY1 CELA3A AMOT CKS2 CLEC4A HMHB1 CDT1 CFAP299 HSPA1B RBM46 PRODH ATP1A2 DOCK8 ENPP5 STK31 EDA2R GCAT ADGRL1 ALDH1A2 ADAM28 NCKAP5L GAREM1 LY75 FGF14 CLEC4E GGT6 CCDC80 TRIL UNC45B TCP11 ZNF285 PNPLA5 MSI1 UBE2C TCEA2 PKM WNT11 TAF4B EEF1A2 EPHA6 FAM167A VPS53 IL17RB SUCNR1 ICA1L TARS3 ZCWPW2 WNT9B FAM171B SLC22A15 KCNJ9 ZNF71 PLXDC2 DCD ACVR1C CERK ZNF184 NLGN1 DLGAP2 OXTR DAPP1 AMDHD1 ADORA1 SCRG1 CFTR PHACTR1 MYPN PEG10 KLLN CD84 PTPRT SBSN PKNOX2 GUCA2A ZNF548 CCRL2 LAMA4 RESF1 HYDIN GPR65 KLK12 OGN MMP14 TMEM154 NAA80 REG4 STX6 LARP6 PCP4L1 NCF2 RELL2 NLRP3 RGCC C8orf82 TFAP2E CRIP1 BBS12 ITGA2B IGFBP7 IGFBP2 ENO2 CD27 CCDC112 IFNL1 CAPN2 EFCAB7 HOXD12 LSAMP FRAS1 FGF18 MALL CYP1A1 CDX4 ARFGEF3 SGCB NDC80 DUSP2 FAT2 MB PACSIN3 CACNB4 NALF1 PNMA2 TSHB BIRC7 OR6C68 KCNN4 ITGA8 DGKB ASB4 NPNT CA14 EFEMP1 SNAPC3 ASCL3 ZBTB7B LPCAT2 PAPPA2 SYTL1 FDCSP GCM1 CDH23 FOXQ1 DTL STMN2 FCHSD1 NTRK2 AP1M2 SLC7A11 ITGBL1 MX1 SF3B4 GTF2IRD1 TRPC3 TMEFF2 KIAA0513 CAP2 CDC25C THBS2 LRRC43
